Paper: PMC5516853 (part 2 of 9)
Gene lists read by software from the paper's tables and supplementary files (Rummagene). Names were converted to human gene symbols, whatever the organism studied; row order is not kept.

Column: npjsba20161-s3.xls-Sheet1-Unnamed_3
Caption: The feature-selected genes that switch activity between groups at each transition are listed in **Supplementary Table S2**  Click here for additional data file
Genes (2253): A2M A4GNT AASS ABAT ABCA4 ABCC1 ABCC8 ABCG1 ABHD11 ABHD2 ABI2 ABI3 ACAP1 ACBD5 ACKR1 ACKR3 ACRBP ACSBG1 ACTA2 ACTB ACTG1 ACTG2 ACTL6B ACVR2A ACYP1 ADAM10 ADAM22 ADAM32 ADAMTS18 ADAMTS2 ADAMTS20 ADAMTS3 ADAMTS6 ADAMTS9 ADAMTSL2 ADCY8 ADD2 ADGRB3 ADGRG1 ADGRG2 ADGRG6 ADGRL3 ADK ADM ADPRH ADSS2 AFAP1L2 AFF2 AFF3 AFP AGPAT2 AHDC1 AHNAK AIFM1 AJAP1 AK4 AKR1A1 AKR7L ALDH1A1 ALDH1A2 ALDH1A3 ALDH3A2 ALDH4A1 ALDOA ALG1 ALKAL1 ALPK2 ALYREF AMD1 AMER2 AMHR2 AMOT AMPH AMY2A ANGPT2 ANGPTL4 ANK3 ANKRD1 ANKRD13B ANKRD13D ANKRD17 ANKRD36B ANKRD9 ANKS6 ANO3 ANO9 ANOS1 ANTXR1 ANTXR2 ANXA2 ANXA2R ANXA3 AOX1 AP1S1 AP1S3 AP3B2 AP3S1 APBB2 APC2 APIP APLNR APLP1 APOA1 APOA2 APOBEC2 APOBEC3B APOBEC3H APOF APOLD1 APOM APP AQP1 ARC ARF4 ARFGEF3 ARHGAP15 ARHGAP22 ARHGAP23 ARHGAP24 ARHGAP35 ARHGAP9 ARHGEF1 ARHGEF17 ARHGEF5 ARID4B ARID5B ARK2C ARL3 ARL4A ARL4C ARL4D ARL5A ARMC8 ARMCX4 ARMCX6 ARPC2 ARRB1 ARSB ARSL ART5 ARX ASB3 ASCL1 ASIC1 ASPHD1 ASPSCR1 ASTN1 ASTN2 ATAD3B ATG4D ATOH8 ATP1A2 ATP1B3 ATP23 ATP2A2 ATP2C1 ATP5MC1 ATP5MC2 ATP5ME ATP5PB ATP6V1B1 ATP6V1C1 ATP6V1C2 ATP8B4 AZIN1 B3GNT2 B4GALT6 BAALC BACH2 BAD BAG2 BANF1 BARHL1 BATF3 BBS12 BBS9 BCAM BCCIP BCHE BCL10 BCL11A BCL2 BCL2L1 BCL2L12 BCL3 BCL6 BCL7B BCO1 BCORL1 BCR BDKRB2 BDNF BEND4 BEST2 BEX1 BFSP1 BHLHE22 BIRC2 BMAL1 BMF BMP2 BMP4 BMP5 BMP6 BMP7 BOC BRAF BRSK2 BRWD1 BTBD1 BTN3A1 C1QL4 C1QTNF5 C5 C7 CA4 CABP7 CABYR CACNA1C CACNA1E CACNA1G CACNB4 CACNG7 CACYBP CADM1 CADM2 CALB1 CALB2 CALCR CAMK1G CAMK2B CAMK2N1 CAPG CAPN9 CAPS CARD11 CARMIL2 CASP6 CASP9 CAST CAV1 CAV2 CBFA2T3 CBLC CBR1 CBR3 CBX4 CBX8 CCDC134 CCDC191 CCDC60 CCDC81 CCDC82 CCDC92 CCL25 CCL26 CCNC CCNDBP1 CCNG2 CCNO CCNYL1 CCR3 CCR7 CCT6A CCT7 CD151 CD164L2 CD1D CD24 CD248 CD2AP CD36 CD44 CD47 CD52 CD59 CD82 CD9 CDA CDC14B CDC14C CDC25A CDC42EP5 CDC42SE2 CDCP1 CDH1 CDH10 CDH11 CDH12 CDH13 CDH18 CDH23 CDH3 CDH5 CDH6 CDHR1 CDK10 CDK11A CDK11B CDK2 CDK5R2 CDK8 CDKN1A CDKN2B CDKN2D CDON CDX1 CDX2 CEACAM1 CECR2 CELF3 CEP112 CEP120 CEP126 CERT1 CFAP251 CFAP74 CFLAR CHAC1 CHAC2 CHD5 CHDH CHGA CHMP2A CHMP6 CHODL CHRM3 CHST13 CHST4 CHST8 CHST9 CITED2 CKAP5 CKM CKMT1A CLASP2 CLDN1 CLDN10 CLDN5 CLDN7 CLEC2D CLIC6 CLIP3 CLK1 CLK3 CLMP CLSTN1 CLSTN2 CNIH3 CNMD CNN2 CNOT9 CNP CNPY3 CNR1 CNTFR CNTN1 CNTN2 CNTN3 CNTN6 CNTNAP3 COBL COG5 COG8 COL11A1 COL13A1 COL16A1 COL1A1 COL21A1 COL22A1 COL23A1 COL27A1 COL28A1 COL2A1 COL3A1 COL4A6 COL5A1 COL5A2 COL6A2 COL6A3 COL9A2 COLEC12 COLGALT2 COLQ COMMD3 COQ6 CORO2A COXFA4L2 CPAMD8 CPE CPEB1 CPM CPNE4 CPT1A CPXM2 CPZ CR2 CRABP2 CRACD CRB2 CRB3 CRIP2 CRIP3 CRK CROT CRTAC1 CRTAP CRYAB CRYBB1 CSGALNACT2 CSMD1 CSNK1A1 CSRNP3 CTAGE6 CTBP1 CTH CTNNA2 CTNNB1 CTSC CTSL CTTNBP2NL CUEDC1 CUL4B CUTA CUX1 CWF19L1 CX3CL1 CXCL12 CXCR4 CXXC4 CYB5R2 CYP1B1 CYP26A1 CYP26B1 CYP2C8 CYP2J2 CYP2S1 CYP46A1 DACH1 DACT3 DALRD3 DAPK1 DAZAP1 DAZL DBN1 DBR1 DCAF6 DCDC1 DCLK1 DCLK2 DCN DCT DCTN3 DCX DDIT4 DDN DDR2 DDX19B DDX31 DDX3X DDX47 DDX6 DEF6 DEGS1 DENND2A DENND6B DEPDC1B DEPDC7 DEPTOR DFFA DHODH DHRS12 DHRS4 DHRS4L2 DHX37 DHX9 DIABLO DIAPH2 DIO1 DIO2 DIO3 DISP3 DKK1 DLC1 DLG2 DLG3 DLGAP3 DLK1 DLK2 DLL1 DLL3 DLX1 DLX3 DLX5 DMBX1 DMD DMRT3 DMRTA2 DMTN DMXL2 DNAH1 DNAH2 DNAI7 DNAJB12 DNAJB14 DNAJC11 DNAJC12 DNAJC15 DNAJC3 DNALI1 DNER DNHD1 DNMT3B DOCK10 DOCK5 DOK6 DONSON DOP1B DOT1L DPAGT1 DPH2 DPP7 DPPA4 DPYSL4 DRC10 DRC2 DRD2 DRD3 DRD4 DSEL DSG2 DTNA DTNBP1 DTWD2 DTX2 DTYMK DUSP10 DUSP15 DUSP22 DUSP4 DUSP5 DUSP6 DUSP8 DVL1 DYNC1I1 DYNC2LI1 DYNLRB2 DYRK1A DYSF EAF2 EBAG9 EBF1 EBF3 EBI3 ECD ECE1 ECEL1 ECHDC2 EDIL3 EDNRA EDNRB EFCAB3 EFNB1 EFNB2 EFNB3 EGFLAM EGR2 EHMT1 EI24 EIF4E3 ELAVL1 ELAVL3 ELAVL4 ELFN2 ELL3 ELMO2 ELMOD1 ELOVL2 ELOVL7 EMB EMID1 EMILIN1 EMILIN2 EMP1 EMX2 EN1 EN2 ENC1 ENG ENPP1 ENPP2 ENPP5 ENSA EOMES EPB41 EPB41L4B EPCAM EPHA1 EPHA3 EPHA4 EPHB1 EPHB2 EPHB3 EPHX1 EPHX3 EPS8 ERBB3 ERCC1 ERGIC1 ESPN ESRP1 ESRRG ETFB ETNPPL ETV4 EXOG EYA1 EYA2 EYA4 F10 F2 F2RL1 F2RL2 FABP6 FABP7 FAF1 FAHD2A FAM107A FAM120B FAM124B FAM156A FAM24B FAM53B FAM81A FAM86B1 FAM89A FANCA FANCD2 FANK1 FAR2 FARP2 FASTK FASTKD4 FBLIM1 FBLN2 FBN2 FBP1 FBRS FBXO7 FEN1 FEZ1 FEZF1 FEZF2 FGA FGB FGD4 FGD5 FGD6 FGF17 FGF18 FGF2 FGF3 FGF9 FGFBP3 FHOD3 FIBCD1 FILIP1 FILIP1L FJX1 FLI1 FLRT3 FLVCR1 FLYWCH1 FMN2 FMO4 FMOD FN1 FNDC5 FOLR1 FOSB FOSL1 FOXA1 FOXB2 FOXC1 FOXC2 FOXD3 FOXF1 FOXF2 FOXH1 FOXJ1 FOXN4 FOXO1 FOXP4 FOXS1 FREM1 FRMD3 FRMD4A FRMD5 FRZB FSBP FSHR FSIP1 FTCD FUT1 FUT2 FXN FXYD6 FYN FYTTD1 FZD1 FZD10 FZD3 FZR1 GAB2 GABBR2 GABRA1 GABRA5 GABRB3 GADD45G GAL GALNT6 GAP43 GAR1 GARIN1B GARNL3 GAS1 GAS2 GAS2L3 GATA3 GATA4 GATA5 GATA6 GBP4 GBX2 GCH1 GDF10 GDF3 GFM2 GGTLC1 GIGYF1 GIMAP2 GJA4 GJC2 GLB1L3 GLDN GLI3 GLIPR1 GLIPR1L1 GLRB GLS2 GLT6D1 GLYATL2 GMFG GMPR GNA12 GNAZ GNG10 GNG11 GNG8 GNPTAB GOLGA7 GPA33 GPAT3 GPC3 GPD2 GPER1 GPM6A GPM6B GPNMB GPR137C GPR160 GPR161 GPR162 GPR176 GPR20 GPR37 GPR87 GPRASP1 GPRC5C GPRIN2 GRB2 GRB7 GREB1 GREB1L GREM1 GRHL2 GRIK1 GRIN2C GRIN3B GRM3 GRM4 GRP GRPR GSC GSTA4 GSTM1 GSTM3 GSTM4 GSTO1 GTF2H2 GTF3C4 GUCY1A1 GULP1 GYPB GYPE H1-3 H1-4 H1-5 H2AC11 H2AC12 H2AC13 H2BC14 H2BC15 H2BC17 H3C14 H3C6 H4C1 H4C2 H4C6 HABP2 HAND1 HAPLN1 HAPLN3 HAS2 HAS3 HAT1 HAVCR2 HBA1 HBE1 HCLS1 HDAC9 HDC HERC5 HERC6 HERPUD2 HES3 HES4 HES5 HEY1 HFM1 HGFAC HGSNAT HHAT HHLA1 HHLA2 HIF1A HIPK2 HLA-C HLA-DQA1 HLA-DRB3 HLA-DRB4 HLA-F HM13 HMBS HMGN2 HMX2 HNF1B HNMT HNRNPA1 HNRNPA3 HNRNPK HNRNPM HOOK1 HOXA10 HOXA2 HOXA3 HOXA4 HOXA5 HOXA9 HOXB2 HOXB3 HOXB4 HOXB5 HOXB7 HOXB8 HOXB9 HOXC4 HOXC6 HOXC8 HOXC9 HOXD1 HOXD3 HOXD4 HPCAL4 HPD HPDL HPN HPS3 HPSE HRK HS3ST1 HSD11B2 HSD17B2 HSF1 HSPB8 HSPBP1 HSPD1 HTATIP2 HTR2A HTR2C HTR3A HTR7 HYCC1 HYDIN HYOU1 ICA1L ICAM3 ICOSLG ID4 IDH1 IDO1 IER5L IFI16 IFI6 IFIT2 IFITM1 IFNLR1 IFT22 IFT88 IGDCC3 IGF2 IGFBP5 IGFBP6 IGSF1 IGSF11 IGSF21 IGSF8 IL11RA IL12RB2 IL16 IL17D IL1A IL23A IL32 ILF3 INCA1 ING4 ING5 INMT INO80 INPP5B INSIG1 INSM1 INSM2 IP6K3 IPO7 IPPK IQCB1 IQCK IQCN IQSEC2 IRF6 IRX3 IRX5 IRX6 ISL1 ISLR ISLR2 ISY1 ITGA3 ITGA5 ITGA8 ITGA9 ITGAM ITGB1 ITGB5 ITLN2 ITM2A ITPR2 ITSN1 JADE2 JAG1 JAK1 JAM2 JPH1 JPH2 JSRP1 JUP KANK4 KAT2B KBTBD8 KCMF1 KCNB1 KCNC4 KCND2 KCNF1 KCNG1 KCNG3 KCNH3 KCNIP1 KCNIP3 KCNJ13 KCNJ2 KCNJ4 KCNK1 KCNK10 KCNK13 KCNK4 KCNK6 KCNN2 KCNN3 KCNQ2 KCNS1 KCTD11 KCTD21 KCTD7 KCTD8 KDM4C KDM5C KDR KHDRBS2 KHK KIAA0319L KIAA1328 KIF19 KIF23 KIF5C KIRREL1 KITLG KLF12 KLF2 KLF4 KLHDC1 KLHDC8A KLHDC8B KLHL14 KLHL29 KLHL4 KLHL7 KLKB1 KMT2C KMT5B KPNA2 KRABD2 KRT17 KRT18 KRTCAP3 KYNU L1TD1 L3MBTL1 LACTB LAD1 LAMC2 LAMTOR5 LARGE2 LARP1B LAYN LCK LCN15 LCP1 LDHD LEF1 LEFTY2 LEMD1 LFNG LGALS7 LGI1 LHFPL6 LHX1 LHX2 LHX4 LHX5 LHX6 LIG3 LIMK2 LIN52 LIN7A LIN7C LINGO2 LIPG LIPT1 LIX1 LMO1 LMO2 LMO3 LMX1A LOC728392 LOX LOXL1 LPAR3 LPL LRAT LRBA LRFN5 LRIG3 LRP1B LRP2 LRRC1 LRRC2 LRRC23 LRRC32 LRRC40 LRRC4C LRRC8B LRRC8E LRRCC1 LRRN3 LSM12 LTBR LUM LY6G6D LY6H LYL1 LYPD1 LYPLA2 LYSMD2 LYST MAB21L2 MAD2L1BP MAEA MAF MAFB MAGED2 MAGI2 MAK MAL2 MAML1 MAN1A1 MAN2A2 MANEA MANEAL MAP1LC3C MAP2 MAP3K13 MAP3K20 MAP3K3 MAP3K5 MAP4K3 MAP6 MAP7 MAPK10 MAPK15 MAPK4 MAPKAP1 MAPRE3 MARK2 MARVELD2 MARVELD3 MAT2B MATCAP2 MATK MATN3 MBD5 MBNL2 MBOAT1 MBP MBTPS1 MCC MCCC2 MCL1 MCM7 MCOLN2 MCOLN3 MCRS1 MCTP1 MDFIC MDGA1 MDK MDN1 ME3 MECOM MECR MED22 MED27 MED8 MEF2C MEGF10 MEIG1 MEIS1 MEIS2 MEIS3 MEOX1 MESP1 MEST MET MFAP2 MFAP3L MFNG MGAT4B MGAT4C MGST1 MIA2 MICALL2 MICB MIIP MINAR1 MINK1 MITF MIXL1 MKX MMP14 MMP2 MMP24 MMP9 MMRN1 MNX1 MOB3A MOCOS MOCS2 MORC3 MORC4 MORN1 MPP1 MPRIP MPV17L MPZ MPZL2 MREG MRGPRF MRPL11 MRPL35 MRPL45 MRPS12 MRS2 MSMO1 MSRB3 MSX1 MSX2 MT1G MT1M MT1X MTARC2 MTCH2 MTCL1 MTHFSD MTMR11 MTMR12 MTMR3 MTRF1L MTTP MTX1 MUC1 MUSTN1 MVB12B MVP MXD1 MXD4 MXRA5 MXRA7 MYBBP1A MYBPC1 MYC MYL10 MYL4 MYL9 MYO16 MYO19 MYO3B MYO6 MYOF MYOM1 MYORG MYOZ3 MYRIP MYT1 NAALAD2 NACA NACC1 NAMPT NANOS1 NANOS3 NAP1L2 NAT1 NAV1 NAV3 NBPF9 NCALD NCAM1 NCAPH2 NCKAP5 NCOA6 NDP NDRG1 NDST4 NDUFAF7 NDUFV3 NECAB1 NECAB2 NEDD9 NEFM NELL1 NEURL2 NEUROG2 NFATC3 NFATC4 NFE2L3 NFKBIB NFRKB NFX1 NGFR NGRN NHLH1 NIBAN1 NID2 NIN NKD1 NKX3-1 NKX6-2 NLGN3 NLGN4X NLN NLRP12 NLRP7 NME1 NME5 NMNAT1 NMRK2 NOC4L NOCT NODAL NOG NOL6 NOM1 NOMO1 NOMO3 NOX4 NPAS3 NPEPPS NPFFR2 NPM3 NPNT NPTX1 NR2E1 NR2F1 NR2F2 NR3C1 NR5A2 NRCAM NRP1 NRXN2 NRXN3 NSD3 NSF NSG2 NTF3 NTNG2 NTRK2 NTS NUCLEOLIN NUDT10 NUDT15 NUP35 NUP43 NUP50 NUP98 NUTM1 NXF2 NXPE3 NXPH4 NYX OAF OAT OCA2 ODAD4 ODAM ODF2 OGDHL OGG1 OLA1 OLFM3 OLFML2B OLFML3 OLIG1 OLIG3 OPCML OPRL1 OR10G3 OR52A1 OR5AP2 OR5H14 ORC5 ORC6 ORM2 OSBPL10 OSTF1 OTUD6B OTX1 OVGP1 OVOL2 P4HA1 PABPC3 PACS1 PACSIN1 PADI3 PAGE4 PAGE5 PAK2 PAK3 PALLD PALM PAMR1 PAPLN PAPPA PAPSS2 PARP10 PARP12 PARP14 PARP9 PATJ PATZ1 PAX3 PAX6 PAX8 PBX4 PBXIP1 PCBD1 PCBP3 PCBP4 PCDH1 PCDH10 PCDH17 PCDH19 PCDH20 PCDH7 PCDH8 PCDH9 PCDHAC2 PCDHB12 PCDHB2 PCDHB4 PCK2 PCNA PCP4 PDCD10 PDE1A PDE7A PDE8B PDF PDGFC PDGFD PDGFRA PDGFRB PDIA3 PDIA6 PDLIM2 PDLIM3 PDLIM5 PDPK1 PDZD2 PDZRN4 PEDS1-UBE2V1 PFKFB4 PFN1 PFN2 PGF PGGT1B PGM5 PHACTR1 PHACTR3 PHC1 PHF1 PHF19 PHF20L1 PHKB PHKG1 PHLDA1 PHLDA2 PHLDB2 PHLDB3 PICALM PIGO PIGW PIK3C2A PIK3CB PIK3R3 PIM2 PIM3 PINX1 PIP5K1B PITX1 PKNOX2 PLA2G12B PLA2G4C PLA2G7 PLAAT3 PLAAT4 PLAGL1 PLCB3 PLCE1 PLEKHA3 PLEKHA6 PLEKHA7 PLEKHB1 PLEKHB2 PLEKHF1 PLEKHF2 PLEKHG1 PLEKHG6 PLK3 PLLP PLPP1 PLPP2 PLS1 PLS3 PLSCR1 PLSCR4 PLTP PLVAP PLXNA2 PMAIP1 PMEPA1 PML PMP22 PNCK PNMA2 PNPLA7 PNRC2 POLK POLN POLR1A POLR3G POMC POTEM POU3F1 POU3F2 POU4F1 POU4F2 POU5F1 POU5F1B PPARGC1A PPEF1 PPFIA4 PPFIBP1 PPHLN1 PPIA PPIE PPIF PPIL6 PPL PPM1A PPM1K PPP1R14C PPP1R16B PPP1R3B PPP1R3E PPP2R1B PPP2R2C PPP2R2D PPP2R3B PPP4R2 PPP4R4 PPT2 PPY PRCC PRDM1 PRDM14 PRDM5 PRDM8 PRIM2 PRKAR1B PRKAR2A PRKCE PRKCG PRKCH PRKDC PRMT8 PRNP PROC PROP1 PROS1 PRPF40A PRPF40B PRPF6 PRPH PRPS1L1 PRR13 PRR14 PRR3 PRRT2 PRRX1 PRRX2 PRSS1 PRSS23 PRSS8 PRTG PRUNE2 PSEN1 PSIP1 PSMA1 PSMB8 PSMC1 PSMC4 PSORS1C2 PTAFR PTCHD1 PTGFRN PTGR3 PTGS1 PTN PTPN6 PTPRJ PTPRM PTPRN PTPRN2 PTPRO PTPRT PTPRZ1 PTX3 PVALB PWWP3B PYCARD PYGO1 QKI QSOX1 RAB13 RAB17 RAB25 RAB32 RAB33A RAB36 RAB3D RAB40A RAB6B RAB9B RABGAP1L RAC2 RAD51 RAD51B RAE1 RAI1 RAP1A RAPGEF3 RAPGEF4 RARB RARRES2 RASGEF1A RASGRP1 RASGRP3 RASSF1 RAX RBBP9 RBFOX1 RBM12 RBM20 RBM24 RBM4 RBMS1 RBPJ RBPMS RCC1L RDH16 RECQL RELA RELN REM2 REST RET RFC2 RFC3 RFNG RFTN2 RFX2 RFX4 RGCC RGL1 RGPD4 RGS1 RGS13 RGS20 RGS4 RGS5 RGS7 RHD RHOB RHOF RHOJ RHOU RHOXF1 RIF1 RIMBP2 RIN2 RIOK1 RIPPLY3 RIT2 RNASE1 RNASE4 RNF125 RNF144B RNF175 RNF187 RNF39 RNF43 RNF8 RNPC3 ROBO2 ROR2 RP2 RPL13 RPL29 RPL32 RPL6 RPL8 RPLP0 RPS15 RPS26 RPS6KA3 RPS6KA5 RPS6KB2 RPS6KC1 RRAS2 RRM2 RRP1 RRP7A RSPH4A RSPO1 RSPO2 RSPO3 RSU1 RTEL1 RTN1 RTN4RL1 RTP1 RUSC2 RUVBL1 RYR2 S100A6 SACK1E SALL1 SAMD11 SAMD3 SARM1 SBDS SBF2 SBNO1 SCAMP1 SCAND3 SCARA3 SCG3 SCGB3A2 SCN11A SCN5A SCNN1A SCNN1D SCRG1 SCUBE1 SCUBE3 SDC2 SDCBP2 SDK2 SEC22C SEC24D SEC31B SEH1L SEMA3B SEMA3C SEMA5A SEMA5B SEMG1 SEPHS1 SERPINB9 SERPINE1 SERPINF1 SERPINI1 SERTAD3 SETBP1 SETD3 SEZ6 SEZ6L SF1 SFN SFRP4 SGK2 SH2D3A SH2D3C SH3GL2 SHANK2 SHANK3 SHC1 SHMT1 SIGLEC6 SIX3 SIX6 SKAP1 SKIL SLC10A4 SLC16A4 SLC17A6 SLC17A7 SLC19A3 SLC1A1 SLC1A3 SLC1A4 SLC22A16 SLC22A2 SLC23A1 SLC25A21 SLC25A24 SLC25A26 SLC25A3 SLC29A4 SLC2A12 SLC2A14 SLC30A2 SLC30A4 SLC30A6 SLC37A1 SLC38A5 SLC39A2 SLC39A3 SLC39A5 SLC39A6 SLC39A8 SLC3A2 SLC43A1 SLC44A1 SLC45A2 SLC46A1 SLC4A7 SLC4A8 SLC5A3 SLC5A8 SLC5A9 SLC60A2 SLC6A16 SLC6A6 SLC7A14 SLC7A9 SLC8A3 SLC9A7 SLC9A9 SLCO1A2 SLCO2A1 SLCO3A1 SLCO4A1 SLCO4C1 SLFN13 SLIT1 SLIT2 SLIT3 SLITRK6 SLN SLTM SLX1B SMAD2 SMAD3 SMAD6 SMARCA2 SMARCD3 SMIM43 SMN1 SMOC2 SMPDL3B SMYD2 SNAI2 SNAP23 SNAP25 SNAP91 SNAPC1 SNCB SNCG SNRPN SNX15 SNX5 SNX7 SOCS2 SOCS7 SON SORBS2 SORCS1 SORCS2 SORL1 SOS1 SOST SOSTDC1 SOX10 SOX17 SOX21 SOX3 SOX7 SOX9 SP110 SP6 SPAG1 SPAG16 SPAG6 SPARCL1 SPATA13 SPATS2L SPDYE1 SPG21 SPHK1 SPIB SPICE1 SPINK1 SPINK2 SPINT1 SPMIP8 SPOCK1 SPOCK2 SPON1 SPP1 SPPL2B SPR SPRY4 SPTBN1 SPTLC1 SPTLC2 SRCAP SREK1IP1 SRGAP2 SRGAP3 SRL SRP9 SRR SRRM4 SS18 SSBP2 SSPN SSR2 SST SSX5 ST3GAL1 ST6GALNAC2 ST8SIA1 ST8SIA2 ST8SIA3 ST8SIA4 STAM2 STAMBPL1 STARD4 STAT1 STAT3 STAT4 STEAP1 STEAP2 STIMATE STK17A STK32A STMN2 STMN4 STON1 STX2 SUCLA2 SULF1 SUSD4 SVOPL SYCP2L SYNC SYNGR1 SYPL1 SYPL2 SYT1 SYT11 SYT15 SYT17 SYTL2 SYTL4 TAB2 TAF13 TAF9 TAFA4 TAGLN2 TAGLN3 TAL2 TAP1 TAP2 TAS2R10 TAS2R45 TASP1 TBC1D17 TBC1D2 TBC1D23 TBX1 TBX2 TBX22 TBX3 TBXT TC2N TCAP TCEA1 TCEA3 TCEAL7 TCF20 TCF21 TCF7 TCOF1 TCP1 TDO2 TECRL TEK TEKT2 TENT5A TENT5B TENT5C TERF1 TES TET1 TEX15 TFAP2A TFAP2B TFCP2L1 TFF3 TFPI TFPI2 TGFA TGFB1I1 TGFBI TGIF1 TGM1 TH THAP1 THAP7 THBS2 THBS3 THYN1 TIAM2 TIMP2 TIMP4 TINCR TIPE3 TJP2 TK2 TKTL1 TLE4 TM4SF1 TM4SF18 TMED10 TMEFF2 TMEM100 TMEM106C TMEM107 TMEM119 TMEM121 TMEM125 TMEM132C TMEM154 TMEM168 TMEM169 TMEM255A TMEM31 TMEM37 TMEM63B TMEM79 TMEM88 TMEM98 TMLHE TMOD1 TMOD3 TMPO TMPRSS2 TMTC2 TMTC3 TNFAIP2 TNFAIP3 TNFAIP6 TNFRSF11A TNFRSF13C TNFRSF19 TNIK TNMD TNNC2 TNRC6A TOP1MT TP53 TP53I3 TPBG TPD52 TPD52L1 TPM3 TPM4 TPPP3 TPST2 TRAF3IP2 TRAF7 TRH TRIM22 TRIM23 TRIM37 TRIM47 TRIM5 TRIM6 TRIM61 TRIM9 TRNT1 TRO TRPM1 TRPM6 TRPM8 TRPV6 TSC22D1 TSGA10IP TSHZ1 TSHZ2 TSNAX TSNAXIP1 TSPAN12 TSPAN3 TSPOAP1 TTC21A TTC3 TTLL3 TTR TTYH1 TTYH2 TUBA3E TUBA4A TUBB TUBB6 TUBG1 TVP23B TWF1 TWIST1 TXNIP TXNRD2 TYR TYRP1 UBA7 UBE2D3 UBE2H UBE2I UBE2L6 UBE2V1 UBL7 UBQLN3 UBQLNL UBR3 UBXN7 UCN2 UCP3 UGP2 UGT2B7 UGT8 ULBP1 UMPS UNC13A UNC5B UNC5CL UNC5D UNC93B1 UNG UPF2 USF2 USP22 USP44 USP48 USP53 USP54 UTF1 UTP14A VAC14 VAPA VASH1 VASH2 VASP VAV3 VEGFA VEGFC VEGFD VGF VHL VIPR1 VIPR2 VMO1 VOPP1 VPS13A VPS16 VPS37D VSNL1 VWA5A VWF WASHC2A WDR1 WDR17 WDR31 WDR4 WDR43 WDR72 WDR74 WDR97 WFIKKN1 WIPF1 WLS WNK1 WNT1 WNT2B WNT3A WNT4 WNT5A WNT7A WNT8B WRNIP1 WWTR1 XIAP XK XKR6 XRCC4 YAF2 YPEL2 YTHDC1 YWHAB YY1AP1 ZAP70 ZBTB16 ZBTB20 ZC3H12B ZC3H14 ZC3HAV1 ZDHHC22 ZEB2 ZFAND6 ZFHX3 ZFHX4 ZFP2 ZFP30 ZFP64 ZFR2 ZHX1 ZIC4 ZIC5 ZKSCAN7 ZMYND10 ZNF101 ZNF121 ZNF165 ZNF182 ZNF25 ZNF280A ZNF286A ZNF3 ZNF322 ZNF333 ZNF346 ZNF385D ZNF436 ZNF440 ZNF467 ZNF488 ZNF493 ZNF497 ZNF503 ZNF521 ZNF525 ZNF530 ZNF565 ZNF566 ZNF567 ZNF584 ZNF585B ZNF597 ZNF607 ZNF611 ZNF641 ZNF644 ZNF679 ZNF703 ZNF761 ZNF92 ZNF93 ZNRD2 ZSCAN10 ZSCAN2 ZWILCH ZWINT

Column: npjsba20161-s3.xls-Sheet1-Unnamed_5
Caption: The feature-selected genes that switch activity between groups at each transition are listed in **Supplementary Table S2**  Click here for additional data file
Genes (1208): ABCA4 ABCC1 ABCG1 ABHD13 ABHD2 ABI2 ABI3 ACBD5 ACKR1 ACOXL ACRBP ACTL6B ACVR2A ADAM10 ADAM17 ADAM22 ADAMTS2 ADAMTS20 ADGRG2 ADGRL3 ADK AFAP1L2 AHNAK AIFM1 AJAP1 AKR7L ALDH3A2 ALG1 ALKAL1 ALYREF AMHR2 AMPH AMY2A ANKRD13B ANKRD17 ANKRD36B ANO3 ANOS1 ANTXR1 ANXA2 AOX1 AP1S1 AP3B2 AP3S1 APC2 APIP APOB APOBEC3G APOF APOM APP AQP1 ARF4 ARHGAP22 ARHGAP9 ARHGDIB ARHGEF5 ARID4B ARK2C ARL3 ARL4A ARMCX4 ARMCX6 ARPC2 ARRB1 ARSB ARSL ART5 ARX ASB5 ASIC1 ASPSCR1 ASTN1 ASTN2 ATP23 ATP2A2 ATP2C1 ATP5MC2 ATP5ME ATP5PB ATP6V1B1 ATP6V1C1 ATP8B4 B3GNT2 B4GALT6 BAD BANF1 BATF3 BBS12 BCCIP BCL10 BCL2L1 BCL3 BCL6 BCL7B BCORL1 BEST2 BFSP1 BHLHE22 BIRC2 BMAL1 BMF BRSK2 BRWD1 BTBD1 BTN3A1 C1QL4 C1QTNF5 CA4 CABP7 CABYR CACNA1C CACNA1G CACNB4 CACYBP CADM1 CADM2 CALB1 CALCR CALD1 CAMK1G CAMK2B CAMK2D CAMK2N1 CAPG CAPS CASP6 CAST CAV1 CAV2 CBFA2T3 CBR3 CCDC134 CCDC191 CCDC60 CCDC88B CCR3 CCR7 CD151 CD1D CD248 CD44 CD82 CDC14A CDC14C CDC42SE2 CDH23 CDH5 CDK10 CDK11A CDK3 CDK5R2 CDK5RAP2 CDK8 CEACAM1 CELF3 CEP120 CEP126 CER1 CERT1 CFAP251 CHAC2 CHD5 CHGA CHMP6 CHRD CHRM3 CHST8 CHST9 CITED2 CKAP5 CLASP2 CLDN18 CLDN5 CLEC2D CLEC3A CLIP3 CLK1 CLMP CNIH3 CNNM2 CNP CNTN1 CNTN2 CNTNAP3 COG5 COG8 COL13A1 COL16A1 COL27A1 COL28A1 COL6A2 COLGALT2 COQ6 CORO2A COX11 COXFA4L2 CPAMD8 CPM CPZ CRABP2 CREB5 CRX CRYAB CSGALNACT2 CSMD1 CSNK1A1 CTNNA2 CTNNB1 CTSC CTTNBP2NL CUL4B CUX1 CUZD1 CWF19L1 CXCL12 CXCL14 CXCR4 CYP1B1 DACH1 DALRD3 DAPK1 DBN1 DCAF6 DCLK2 DCT DCX DDB1 DDN DDX31 DDX3X DDX6 DEF6 DEGS1 DENND2A DENND6B DEPDC1B DFFA DHODH DHRS4 DIABLO DIAPH2 DIO1 DKK1 DKK4 DLC1 DLG3 DLK2 DLX3 DLX5 DMRT3 DMRTA2 DMXL2 DNAH1 DNAI7 DNAJB12 DNAJC12 DNAJC3 DNHD1 DNMT3B DOP1B DPP7 DPYSL4 DRC2 DRD3 DRD4 DTWD2 DTYMK DUSP10 DUSP15 DUSP22 DUSP5 DUSP6 DUSP8 DVL1 DYRK1A EBAG9 EBF1 EBF3 EBI3 ECE1 ECEL1 EDNRB EFCAB3 EFNB3 EI24 ELAVL3 ELFN2 ELMOD1 EMILIN2 EN1 ENPP2 EOMES EPB41 EPB41L4B EPHA3 EPHA4 EPHB1 EPHB2 EPHX1 EPO ERBB3 ERCC1 ESRRG ETFB ETNK1 ETNPPL ETV4 EXOG EYA1 EYA2 F2 F2RL1 F2RL2 FAM120B FAM124B FAM135A FAM24B FAM53B FAM86B1 FAM89A FANCA FANCD2 FANK1 FDX1 FEN1 FGD6 FGF3 FGFBP3 FHOD3 FIBCD1 FJX1 FLI1 FLVCR1 FLYWCH1 FMO4 FN1 FNDC5 FOXD1 FOXD3 FOXN4 FOXS1 FSBP FXYD6 FZD3 GABBR2 GABPA GABRA1 GABRB3 GAL GALNT6 GAP43 GARNL3 GAS2 GAS2L3 GATA6 GBP4 GCH1 GGTLC1 GIGYF1 GIMAP2 GJA4 GJC2 GLDN GLIPR1 GLIPR1L1 GLYATL2 GMFG GMPPA GMPR GNAZ GNG10 GNG8 GPC3 GPD2 GPER1 GPNMB GPR137C GPR161 GPR162 GPR20 GPR37 GPRASP1 GRHL2 GRIK1 GRIN3B GRM3 GSC GSTA4 GSTM1 GSTM4 GSTO1 GTF2H2 GULP1 H1-3 H1-4 H1-5 H2AC13 H2AC8 H2BC15 H2BC17 H3C14 H3C6 H4C1 H4C2 H4C6 HABP2 HAS2 HAS3 HAT1 HAVCR2 HBE1 HDAC9 HERC5 HERPUD2 HFM1 HGSNAT HHLA1 HIF1A HLA-C HLA-DQA1 HLA-DRB3 HLA-DRB4 HMGN2 HNF1B HNMT HNRNPK HOOK1 HOXA10 HOXC9 HOXD3 HOXD4 HPD HPS3 HPSE HSD17B11 HSPB8 HTR2A HTR2C HTR7 HYCC1 HYOU1 IDH1 IDO2 IER3 IFI16 IFIT2 IFITM1 IFNLR1 IFT81 IFT88 IGFBP6 IGFBP7 IGSF1 IGSF11 IGSF21 IL11RA IL17D IL1A IL23A ILF3 INCA1 ING4 ING5 INMT INO80 INPP5B INSM2 IPO7 IPPK IQCB1 IQCN IRX6 ISLR ISLR2 ITGAM ITGB1 ITGB5 ITLN2 ITM2A ITPRID2 JADE2 JAG1 JPH2 JSRP1 JUP KBTBD8 KCMF1 KCNB1 KCNH3 KCNIP1 KCNIP3 KCNJ4 KCNK10 KCNN3 KCNQ2 KCTD11 KDM1B KDM5C KDR KHDRBS2 KIAA1328 KIF19 KIF23 KIF5C KITLG KLF5 KLHDC1 KLHDC8A KLHL4 KLHL7 KLKB1 KMT2C KMT5B KPNA2 KRT18 L1TD1 L3MBTL1 LAD1 LAMC2 LARP1B LAYN LCN15 LEFTY2 LFNG LGALS12 LGALS7 LHX4 LIF LIG3 LIMK2 LIN7A LIN7C LIPG LMLN LMO1 LMO2 LMO3 LMX1A LRAT LRBA LRFN5 LRIG3 LRRC2 LRRC23 LRRC40 LRRC4C LRRC8B LSS LTBR MAD2L1BP MAF MAGI2 MAK MAN1A1 MAN2A2 MANEA MAP1LC3C MAP3K13 MAP3K20 MAP3K5 MAP4K3 MAPK10 MAPK15 MAPK4 MAPRE3 MARVELD2 MAT2B MATK MATN2 MATN3 MBD5 MBNL3 MBOAT1 MBTPS1 MCC MCOLN3 MCTP1 MDFIC MDGA1 MDK MDN1 ME3 MECR MED27 MED8 MEF2C MEGF10 MEIG1 MEIS3 MESP1 MFNG MGAT4B MGST1 MIA2 MIA3 MICALL2 MICB MIIP MINK1 MIXL1 MKX MOB3A MOBP MOCS2 MORC3 MORN1 MPRIP MPV17L MPZ MPZL2 MREG MRGPRF MRPL35 MRS2 MT1G MT1M MT1X MTMR11 MTRF1L MTSS1 MUC1 MUSTN1 MVP MXD4 MXRA7 MYBBP1A MYL10 MYL9 MYO19 MYO6 MYORG MYRIP MYT1 NAALAD2 NACC1 NANOS1 NANOS3 NAT1 NAV1 NBPF9 NCAM1 NDP NDUFV3 NECAB1 NECAB2 NEDD1 NEURL2 NFATC3 NFATC4 NFRKB NGFR NGRN NIN NKX3-1 NKX6-2 NLGN3 NLGN4X NLRP12 NME5 NMNAT1 NOC4L NOCT NODAL NOM1 NOMO1 NPEPPS NPFFR2 NPM3 NPPA NPTX1 NR0B1 NR2E1 NR2F2 NR5A2 NRSN1 NRXN2 NRXN3 NSD3 NSF NSG2 NTF3 NTN4 NTNG2 NTS NUCLEOLIN NUDT15 NUP35 NUP43 NUP50 NUP98 NXPE3 NYX OAT OCA2 ODAD4 ODF2 OGDHL OLA1 OLFM3 OLFML2B OLFML3 OLIG1 OPN3 OPRL1 OR10G3 OR52A1 OR5H14 ORC5 ORC6 OSTF1 OTOF OTUD6A OTUD6B OVGP1 P4HA1 PABIR3 PABPC3 PACS1 PAGE4 PAK3 PALM PALM2AKAP2 PAMR1 PAPSS2 PARP10 PARP14 PAX3 PBX4 PCBD1 PCBP3 PCBP4 PCDH10 PCDH20 PCDHB4 PCNA PDCD10 PDE8B PDF PDGFB PDGFD PDGFRA PDIA3 PDIA6 PDLIM2 PDLIM3 PDLIM5 PDPK1 PDYN PDZD2 PDZRN4 PEDS1-UBE2V1 PFN1 PFN2 PHACTR1 PHF1 PHF19 PHF7 PHKB PHKG1 PHLDA1 PHLDA2 PHLDB2 PICALM PIGO PIGW PIK3CB PINX1 PITX1 PLA2G12B PLAAT4 PLEKHA3 PLEKHA7 PLEKHB1 PLEKHF2 PLEKHG1 PLK2 PLPP1 PLSCR1 PLSCR4 PLVAP PML PNMA2 PNRC2 POLK POLN POLR1A POMC POU3F1 POU4F1 POU4F2 POU5F1 PPARGC1A PPFIBP1 PPHLN1 PPIA PPIE PPIF PPIL6 PPM1A PPM1K PPM1L PPP1R1B PPP1R3B PPP1R3E PPP2R1B PPP4R2 PPT2 PRCC PRDM5 PRDM8 PRIMPOL PRKAR2A PRKCB PRKCE PRKCG PRKDC PRMT8 PROC PROP1 PRPF40B PRPH PRRT2 PRRX2 PRSS1 PRSS2 PRSS23 PRSS3 PRUNE2 PSEN1 PSMA1 PSMC1 PTGER4 PTGFRN PTGR3 PTGS1 PTPRZ1 PVALB QKI RAB17 RAB40A RAC2 RAD51B RAE1 RAP1A RAPGEF3 RAPGEF4 RASA2 RASAL2 RASGEF1A RASSF1 RAX RB1 RBBP9 RBM24 RBM4 RBMS1 RCC1L RCHY1 RDH16 RECQL RELA REST RET RFC3 RFNG RFTN1 RFX4 RGPD4 RGS7 RHD RHOF RHOU RHOXF1 RIOK1 RNASE4 RNF125 RNF175 RNF8 RNPC3 ROR2 RP2 RPL13 RPL29 RPL32 RPLP0 RPS15 RPS26 RPS6KA3 RPS6KA5 RPS6KB2 RPS6KC1 RRAS2 RRM2 RRP1 RRP7A RSPH4A RSU1 RTN1 RYR1 RYR2 S100A3 S100A6 SAMD3 SAMD4A SBDS SCAMP1 SCAND3 SCARA3 SCN5A SCNN1D SCUBE1 SDCBP2 SEC23A SEC24D SEMA3B SEMA3G SEMA5B SEMG1 SERPINB9 SERPINE1 SERPINF1 SERTAD3 SETBP1 SEZ6 SEZ6L SF1 SFRP4 SGK2 SH2D3A SH2D3C SH3RF2 SHANK3 SHISA2 SIX3 SKAP1 SKIL SLC10A4 SLC17A7 SLC18A1 SLC22A16 SLC22A2 SLC23A1 SLC25A26 SLC25A3 SLC29A4 SLC2A14 SLC30A4 SLC30A6 SLC39A2 SLC39A3 SLC39A6 SLC39A8 SLC45A2 SLC4A7 SLC4A8 SLC5A3 SLC5A9 SLC60A2 SLC7A14 SLC9A9 SLCO1A2 SLCO3A1 SLCO4C1 SLIT1 SLITRK6 SLN SMAD2 SMAD3 SMARCA2 SMN1 SMPDL3B SNAI2 SNAP23 SNAP91 SNAPC1 SNCG SNX5 SNX7 SOCS2 SOCS7 SON SORCS1 SORCS2 SOSTDC1 SOX10 SOX17 SOX21 SOX3 SOX7 SP110 SPAG1 SPATA13 SPATS2L SPG21 SPICE1 SPINK1 SPMIP8 SPOCK1 SPOCK2 SPON1 SPP1 SPPL2B SPRY4 SPTBN1 SPTLC1 SREK1IP1 SRGAP2 SRL SRP9 SRRM4 SS18 SSBP2 SSPN SSR2 ST6GALNAC2 ST8SIA3 STAM2 STAMBPL1 STARD4 STAT1 STAT4 STEAP1 STIMATE STK32A STMN4 STON1 STX2 SUCLA2 SUSD4 SVOPL SYCP2L SYNC SYNGR1 SYT11 SYT15 SYT4 SYTL4 TAB2 TAF13 TAF1A TAF1L TAF9 TAFA4 TAGLN TAGLN2 TAL2 TBC1D17 TBC1D2 TBX1 TBXT TCEA1 TCEAL7 TCF20 TCF7 TCOF1 TEKT2 TENT5C TERT TES TET1 TFAP2A TFF3 TFPI TGFA TGFBI TGM1 TH THAP1 THAP7 TIAM2 TIMP2 TINCR TJP2 TLE4 TM2D3 TMED10 TMEM107 TMEM121 TMEM154 TMEM168 TMEM31 TMEM63B TMEM67 TMEM79 TMEM98 TMOD3 TMPO TMPRSS2 TMT1A TMTC2 TMTC3 TNFAIP6 TNFRSF11A TNFRSF11B TNFRSF13C TNFRSF14 TNRC6C TP53I3 TPM4 TPST2 TRAF3IP2 TRAF7 TRIM22 TRIM23 TRIM37 TRIM47 TRIM5 TRIM61 TRIM9 TRNT1 TRPM1 TRPM8 TRPV6 TSC22D1 TSNAX TSPAN12 TSPAN3 TSPOAP1 TTC21A TTC29 TTLL3 TTLL6 TTR TTYH1 TUBA3E TUBB TUBB6 TUBG1 TVP23B TWF1 TXNIP UBE2D3 UBE2H UBE2I UBE2V1 UBQLN3 UBR3 UCN2 UGT2B7 ULBP1 UMPS UNC13A UNC5B UNC5CL UNC79 UPK1A USF2 USP32 USP53 USP54 UTP14A VASH1 VASP VEGFD VGF VHL VMO1 VOPP1 VPS16 VPS37D VWA5A WASHC2A WASHC2C WDR43 WDR47 WFIKKN1 WIPF1 WNK1 WNT7A WNT8A WSB1 XIAP XK XKR6 XRCC4 YAF2 YPEL2 ZBTB12 ZC3HAV1 ZFP2 ZFP30 ZFP64 ZFR2 ZKSCAN7 ZNF101 ZNF182 ZNF25 ZNF287 ZNF322 ZNF346 ZNF354B ZNF385D ZNF467 ZNF490 ZNF497 ZNF530 ZNF566 ZNF567 ZNF584 ZNF597 ZNF611 ZNF641 ZNF644 ZNF679 ZNF92 ZNF93 ZSCAN2
